Paper: PMC12766027
Source: Rummagene, which extracts columns of genes from supplementary tables. Genes are given as human symbols even where the study used another organism, and not in the table's order.

Column: ijgm-18-7893.nxml-Table_1-Gene
Genes (15): GATA4, SOCS1, HOXC9, APC, EGFR, KRAS, CDKN2A, DAPK1, BRAF, TERT, ERBB2, MGMT, ESR1, ABCB1, RASSF1
